Gene lists read by software from the paper's tables and supplementary files (Rummagene). Names were converted to human gene symbols, whatever the organism studied; row order is not kept.

Genes (113): CXCL1, CNTN2, IL6, NRGN, ENO2, CCL3, FOLR1, IL6R, RUVBL2, MDH1, SNAP25, NPY, YWHAZ, CXCL10, KDR, VSNL1, GOT1, IFNG, TEK, IL4, SOD1, IL15, GFAP, TNF, SFRP1, HTT, VCAM1, CD63, PTN, CXCL8, FCN2, IL18, KLK6, TARDBP, VGF, PDLIM5, APOE, MME, CHI3L1, IL7, BASP1, FABP3, TREM2, IL33, BDNF, VEGFA, HBA1, SFTPD, NGF, CX3CL1, ICAM1, REST, NEFL, SNCB, S100B, CSF2, PGK1, CD40LG, FLT1, PDGFRB, SAA1, CCL26, PARK7, PGF, TREM1, GDI1, CCL17, PSEN1, NPTXR, IL2, POSTN, CALB2, S100A12, GDNF, CCL2, GDF15, IGFBP7, CRH, IL1B, CRP, MAPT, CCL4, SLIT2, SNCA, IGF1R, SMOC1, VEGFD, ACHE, BACE1, CCL22, IL10, ANXA5, NEFH, CCL11, IL5, IL9, ARSA, PRDX6, TAFA5, IL17A, FGF2, CST3, NPTX1, IL16, AGRN, SQSTM1, MSLN, IL13, TIMP3, CCL13, UCHL1, CHIT1, NPTX2
Column: sj-docx-1-msj-10.1177_13524585251375780.docx-0-Target

Genes (244): TNFSF18, AGER, CXCL8, IL2RA, PDGFB, CXCL10, MICA, TNFRSF21, TNFSF8, C1QA, SLAMF1, TIMP1, FGF19, CCL13, NTF3, FTH1, MPO, TSLP, CCL22, TREM2, CEACAM5, AREG, EPO, CCL25, LAG3, IL2, IL27, CSF2, MUC16, CCL27, TNFSF13, CD93, VSTM1, CSF3R, FASLG, CD274, IL13RA2, VEGFD, IL5RA, PDCD1, CNTF, IL1R2, EGF, VEGFC, TIMP2, AGRP, IL18, IL17RA, IFNA2, TNFRSF11A, NCR1, FGF21, CRP, CD3E, IL1B, KDR, VEGFA, CD27, IL17F, IL33R, IL19, CCL5, PGF, CCL19, GZMB, LIF, CCL20, IL24, CCL26, CTSS, CD40LG, S100A12, IFNG, TNFRSF11B, LILRB2, CD200R1, GFAP, CTF1, ANGPT1, MERTK, CX3CL1, CXCL5, CD276, WNT7A, IL20, LCN2, TNFRSF4, MMP8, ANXA1, CSF3, KLRK1, IL1RN, CSF1R, CD40, IRAK4, OSMR, IL13, IL12B, IL17C, TNFSF11, LGALS9, S100A9, HLA-DRA, TNFRSF1B, SELP, CCL21, CSF2RB, GZMA, CD4, IL5, IL18R1, TNF, CXCL13, IL1R1, IL34, NAMPT, TEK, MMP12, CCL15, OSM, MMP1, TNFSF15, TNFRSF9, CD200, TREM1, LTA, IL9, IL17A, TAFA5, TNFRSF17, IL16, IL7R, IL12RB1, VSNL1, PDCD1LG2, THPO, CD83, IFNL1, TNFSF10, MMP3, FLT3LG, KNG1, FLT4, TNFRSF13B, IL17B, IL18BP, CST7, IL6R, IL15RA, CD46, CCL4, SPP1, TGFB3, TNFRSF14, TNFSF14, IL4R, CCL2, TNFRSF1A, IL36A, CALCA, IL22, IL36G, IL11, CCL8, BMP7, GDF2, CCL11, MMP9, CXCL11, TNFSF4, BST2, TNFRSF13C, FURIN, IL17RB, IL10, IL3RA, ANGPT2, CXCL2, WNT16, CTLA4, SIRPA, CXCL3, CXCL16, IL2RB, CXCL12, IFNW1, CXADR, CXCL14, FGF23, CSF1, IL10RB, CCL14, ICOSLG, TNFRSF18, CCL1, IFNB1, PDGFA, FGF2, CCL7, SELE, CLEC4A, CXCL9, PTX3, SDC1, CD80, GRN, SCG2, IL6ST, KITLG, IKBKG, MIF, BDNF, VCAM1, TLR3, MICB, IL32, CHI3L1, HAVCR1, IL33, CCL23, CCL17, TNFSF12, CCL28, TGFB1, HGF, FLT1, TNFSF9, CD70, THBS2, NGF, CXCL1, CCL3, CXCL6, IL4, GDF15, CCL24, LAMP3, IL6, TNFRSF8, ICAM1, CCL16, IL36B, IL7, IL15
Column: sj-docx-1-msj-10.1177_13524585251375780.docx-1-Target

Genes (50): FGF2, IFNG, TEK, CD40LG, CCL22, IL10, CSF2, CCL17, ICAM1, IL15, TREM1, CCL2, CXCL10, IL4, IL17A, IL16, KDR, VEGFA, CXCL8, CHI3L1, NGF, IL18, IL33, IL6R, CCL13, CXCL1, VEGFD, TAFA5, IL1B, CRP, PGF, CCL3, IL2, VSNL1, CCL26, VCAM1, IL6, IL9, IL5, GDF15, CX3CL1, IL13, TREM2, S100A12, CCL4, FLT1, GFAP, IL7, CCL11, TNF
Column: sj-docx-1-msj-10.1177_13524585251375780.docx-2-Target

Paper: PMC12589673
